Paper: PMC6423874
Gene lists read by software from the paper's tables and supplementary files (Rummagene). Names were converted to human gene symbols, whatever the organism studied; row order is not kept.

Column: 12938_2019_Article_643.nxml--Unnamed_0
Caption: anisotropic ICP algorithm allowed for an improvement of measures M2 and M3, while measure M**1**  Quantitative evaluation of non-rigid isotropic and anisotropic ICP for real dataM1 [mm]C1C2C3C4C5C6C7C8C9Median
Genes (7): C7 C6 C2 C9 C3 C4A C5
